Paper: PMC3287494
Source: Rummagene, which extracts columns of genes from supplementary tables. Genes are given as human symbols even where the study used another organism, and not in the table's order.

Column: 1471-2164-12-S5-S12.nxml--Unnamed_2
Caption: fold changes for the transcripts of these genes were normalized to the transcripts of glyceraldehyde-**3**  Primers for quantitative real time PCR experimentsABCA1ALAS2IL4IL8PTGS2
Genes (7): ATM, ITIH5, HLA-DQA1, RNF125, CENPI, GNL3L, MED18

Column: 1471-2164-12-S5-S12.nxml--Unnamed_4
Caption: fold changes for the transcripts of these genes were normalized to the transcripts of glyceraldehyde-**3**  Primers for quantitative real time PCR experimentsABCA1ALAS2IL4IL8PTGS2
Genes (6): CEACAM8, OR51B2, CPSF2, HLA-DQA2, WIF1, OLFM4

Column: 1471-2164-12-S5-S12.nxml--Unnamed_6
Caption: fold changes for the transcripts of these genes were normalized to the transcripts of glyceraldehyde-**3**  Primers for quantitative real time PCR experimentsABCA1ALAS2IL4IL8PTGS2
Genes (7): EGR2, DDX3Y, SIGLEC1, BTNL8, IFI27, EGR1, IFIT1

Column: 1471-2164-12-S5-S12.nxml--Gene
Caption: fold changes for the transcripts of these genes were normalized to the transcripts of glyceraldehyde-**3**  Primers for quantitative real time PCR experimentsABCA1ALAS2IL4IL8PTGS2
Genes (5): ALAS2, IL4, ABCA1, CXCL8, PTGS2
